Source: Rummagene, which extracts columns of genes from supplementary tables. Genes are given as human symbols even where the study used another organism, and not in the table's order.

Genes (24): AFDN, ENAH, MAD2L1, CHMP4B, EVL, EDEM3, MINK1, VASP, SLC12A7, DSP, DYRK1A, PLEC, MYO1E, ST13, DNAJB1, MAP7, DCAF7, EIF4E2, TPR, PAWR, KANSL1, G3BP2, GIGYF2, EIF3L
Column: mmc1.xlsx-2_1A_rb_mAb_Filtered-Proteins_also_in_mouse_high-confidence_intractome

Genes (17): MYO1E, GIGYF2, GPHN, ENAH, PAWR, SLC12A7, DSP, VASP, DNAJB1, SIPA1, MAD2L1, AFDN, ST13, PFN2, G3BP2, MAP7, CHMP4B
Column: mmc1.xlsx-6_1A_rb_pAb_Filtered-Also_in_mouse_high-confidence_intractome

Genes (8): CASP7, ZBTB5, PPP2R1A, GOLIM4, FMNL3, PRKACB, PDE4D, CBL
Column: mmc1.xlsx-6_1A_rb_pAb_Filtered-Also_identified_in_Al_Tawashi_et_al_2012

Paper: PMC13052110
